Paper: PMC10811231
Gene lists read by software from the paper's tables and supplementary files (Rummagene). Names were converted to human gene symbols, whatever the organism studied; row order is not kept.

Column: 41540_2024_337_MOESM1_ESM.pdf-0-DEG
Genes (28): BAD, CCL2, CASP1, SMAD4, C5AR1, CASP3, CASP7, BCL2L1, SMAD7, PRKCQ, BIRC2, INHBA, BCL2L11, BCL2, IRF9, INPP5A, PRKCD, PRKG1, INHBB, SIRT1, ACVR2A, ACVR2B, TRAF6, BCL3, CCL21, STAT2, CCR2, DUSP1

Column: 41540_2024_337_MOESM1_ESM.pdf-1-CFLAR
Genes (44): IL6, FAS, IFNGR2, GNAI3, OPN3, MAPK8, JAK1, NFKB1, MAP2K1, MAPK14, MAP2K6, IL18, NLRP3, GNB1, IRF7, MAPK3, IFNGR1, NFAT5, CXCL1, CXCL8, IL11, FOS, MAP2K3, IL6ST, IFNB1, IFNA1, HRAS, GNA13, IL12RB1, MDM2, NFKBIE, CSF2RA, JAK2, PPIA, MCL1, NFKBIA, MAP2K2, IL1RAP, CSF2RB, MAPKAPK2, IL18R1, LILRB1, MYC, HLA-B

Column: 41540_2024_337_MOESM1_ESM.pdf-2-PTK2
Genes (25): STAT4, STAT1, TNFRSF1A, XIAP, TLR8, STAT3, RELA, SOS1, PTPN6, TLR5, SMAD2, RAF1, TLR2, TRADD, TLR4, TRAF3, TNF, STAT5B, SYK, RAC1, TLR9, TRAM1, PPP4C, RBPJ, TLR1

Column: 41540_2024_337_MOESM1_ESM.pdf-9-DEG
Genes (37): VEGFB, HLA-B, SHC1, IL4R, RELA, MAP2K2, STAT3, BAX, SMAD4, CASP7, MAPK14, PRKCD, SYK, TGFB1, NFKBIE, PRLR, MDM2, SMAD2, FCGR2A, STAT6, BAD, GNAI3, CREB1, CEBPB, HRAS, CASP3, TRAF6, BCL3, CYLD, CFLAR, CASP1, NFKB1, IL6ST, NRP2, GNB1, RXRA, SIRT1

Column: 41540_2024_337_MOESM1_ESM.pdf-10-LILRB1
Genes (39): IL17RA, PRKCQ, JAK2, SH2D1A, BCL2, FAS, MAP2K1, VEGFA, KLF4, PLCG2, NFAT5, HBEGF, NLRP3, IL10, XIAP, SOS1, RAF1, NFKBIA, MAP2K6, SMAD7, EFNB1, PTPN6, JAK1, MYC, BCL2L1, PTK2, LIFR, CSF1, DUSP1, CCL21, MAP2K3, MCL1, HCK, C5AR1, FCGR3A, BCL2L11, CSF1R, FCGR1A, IL12RB1

Column: 41540_2024_337_MOESM1_ESM.pdf-11-IL11
Genes (8): IL34, IL17F, CXCL8, TGFBR2, IL4, IL17RC, MAPK3, TGFBR1

Column: 41540_2024_337_MOESM1_ESM.pdf-17-Therapeutic_target
Genes (17): TLR8, MDM2, SRC, AKT1, TLR7, JAK1, JAK2, PTPN6, CSF2, SYK, TLR9, IL23R, MAPK14, MCL1, SIRT1, RAF1, CCR2

Column: 41540_2024_337_MOESM1_ESM.pdf-18-BCL2L1
Genes (19): NLRP3, TLR2, TBK1, XIAP, IRAK1, PRKCD, CASP1, PTK2, BCL2, C5AR1, CASP3, ACVR2B, GALR2, FAS, IRAK4, TYK2, CASP8, CASP7, PPIA

Column: 41540_2024_337_MOESM1_ESM.pdf-19-TLR4
Genes (19): IL1B, CXCR1, MAPK3, STAT1, RAC1, IL6R, ITGB1, NFKB1, IFNG, STAT3, DUSP1, RHOA, PRKCQ, CCL2, MYC, TNF, JUN, RELA, IL6ST

Column: 41540_2024_337_MOESM1_ESM.pdf-20-CD40LG
Genes (13): ITGA1, IFNAR2, NFKBIA, TNFSF11, IL12A, INHBA, INHBB, SMAD7, IL18, NOTCH1, IL6, CSF2RB, ACVR2A

Column: 41540_2024_337_MOESM1_ESM.pdf-22-AKT1
Genes (19): IL23R, FAS, BCL2, PTPN6, VEGFA, MCL1, SYK, CASP8, JAK1, MDM2, JAK2, CASP3, RAF1, BCL2L1, IL4R, CSF1R, TGFBR1, HCK, C5AR1

Column: 41540_2024_337_MOESM1_ESM.pdf-23-TYK2
Genes (19): CASP7, ITGB1, MYC, CXCR1, TGFBR2, MAPK3, PRKCD, PTK2, NFKB1, IL6ST, CASP9, MERTK, NLRP3, CASP1, RELA, RXRA, PRKCQ, DUSP1, XIAP

Column: 41540_2024_337_MOESM1_ESM.pdf-24-STAT3
Genes (15): CD40LG, KLF4, CSF1, IL4, NFKBIA, TGFB1, IL17RA, ITGA1, SMAD7, VEGFC, GAS6, IL17RC, PRLR, LIFR, BAX
